Paper: PMC11437180
Gene lists read by software from the paper's tables and supplementary files (Rummagene). Names were converted to human gene symbols, whatever the organism studied; row order is not kept.

Column: 41598_2024_72664_MOESM1_ESM.pdf-0-NEK10_ZNF354C
Genes (5): ZNF611, CDKL5, PAK1, EEIG2, ACER2
